Source: Rummagene, which extracts columns of genes from supplementary tables. Genes are given as human symbols even where the study used another organism, and not in the table's order.

Genes (7): BAX, BCL2, BID, BIK, BOK, HRK, MCL1
Column: 41467_2024_54138_MOESM1_ESM.pdf-2-BCL2L11_BIM

Genes (16): ATRX, BRAF, CDK4, CDKN2A, EGFR, IDH1, IDH2, MDM2, MGMT, NF1, PDGFRA, PIK3CA, PIK3R1, PTEN, RB1, TP53
Column: 41467_2024_54138_MOESM1_ESM.pdf-3-IDH_Stat

Genes (15): ATRX, BRAF, CDK4, CDKN2A, IDH1, IDH2, MDM2, MGMT, NF1, PDGFRA, PIK3CA, PIK3R1, PTEN, RB1, TP53
Column: 41467_2024_54138_MOESM1_ESM.pdf-4-Unnamed_3

Genes (6): BAK1, BAX, BBC3, BID, PMAIP1, TP53
Column: 41467_2024_54138_MOESM1_ESM.pdf-8-MCL-1

Genes (7): BAK1, BAX, BBC3, BCL2, BID, MCL1, PMAIP1
Column: 41467_2024_54138_MOESM4_ESM.xlsx-Fig_3-Unnamed_2

Genes (7): BAK1, BAX, BBC3, BCL2, BCL2L11, BID, MCL1
Column: 41467_2024_54138_MOESM4_ESM.xlsx-Ext_Fig_3-Ext_Fiugre_3A

Paper: PMC11582606
